Paper: PMC8440221
Gene lists read by software from the paper's tables and supplementary files (Rummagene). Names were converted to human gene symbols, whatever the organism studied; row order is not kept.

Column: 41380_2020_668_MOESM1_ESM.docx-3-Supplementary_Table_S4_Elastic_net_regularization_ENR_selected_a_set_of_143_CpGs_for_predicting_Hazardous_Alcohol_Drinking_HAD_4
Caption: Alcohol consumption was measured by both PEth and AUDIT-C in Cohort **1**  Supplementary information
Genes (106): FBLN2 WDR25 PPARGC1B SLA2 VPS25 APOC2 DDR1 STAT4 ABAT TMEM72 HELZ2 PPM1F GPT2 ADAP1 RAI1 RAG1 RASGRP1 TBCD UBASH3B CD177 LDLRAD4 PEX5 HNRNPH1 TLL2 GRK6 CRBN SRSF10 DGKZ KLHL23 SHANK1 PCSK2 RPS6 MGRN1 SMCO4 HYAL2 CNOT3 RELA CSNK1G2 COX6B1 SLIT3 FKBP5 METRNL SHOX2 TRA2B DOT1L MAPK8IP2 VTA1 PLCH2 GRK2 PFKFB4 TXLNA NRG1 CATSPER4 DYRK2 KRT7 IFI16 DPM2 PRKCZ RASA3 CALM2 CFAP73 PAK1 MAPT SNX18 TONSL PRELP ARHGAP26 RUNX1 FABP3 ADAMTS2 NFIX NSD1 ZNF233 CALN1 SLC4A1 DUSP4 NCOA2 PRR15 CBFA2T3 CKS1B OVCH1 IL13 CES3 ADGRD1 MAB21L3 EXOC4 SIPA1 CPEB1 SLC7A11 TM4SF19 TLE3 CES1 AHDC1 ADO KIF26B VRTN VPS37B GLDN UBE2E2 MIIP FAM91A1 ADAM8 CYP19A1 H3C6 CYBC1 ANXA6

Column: 41380_2020_Article_668.nxml--Group
Caption: A meta-analysis revealed 83 epigenome-wide significant CpGs on PEth (FDR = 4.94E−06 ~ 4.97E−0**2**)  Significant epigenome-wide DNA methylation CpGs associated with phosphatidylethanol (PEth) in the meta-analysis of Cohort 1Z scoreSLC43A1DYRK2WDR1SLC7A11FBLN2LOC728613TRA2BATG7PAK1HNRNPA1; HNRPA1L-2MPRIPCCDC71NSD1CES3ESRP2LYPLA2CRBNCAND2CYP19A1RUNX1LRRC8DCMIPNFIXABATGRID1CERKLCPEB3LOC388796; SNORA71BMETRNLCNNM4C22orf33DPM2CCDC42BC1orf161GAS5; SNORD78; SNORD44; SNORD80; SNORD79C6orf132KIF26BFLOT1PLCH2ZNF542HNRNPH1GLDNWDR25MXD4PRDM1VPS37BFAM43ASIPA1RELAIFI16ADAM8PLUNCFAM189BNCOA2CD177TM4SF19SECTM1UBASH3BPFKFB4ARSGSLA2MAPTTMEM72PRR15DUSP4HLA-E
Genes (61): CCDC71 SIPA1 MAB21L3 WDR1 NFIX RELA DYRK2 CRBN HNRNPH1 KIF26B NSD1 MPRIP FAM43A FBLN2 DUSP4 CAND2 ENTREP3 TMEM72 CYP19A1 SECTM1 CPEB3 CFAP73 CD177 CERKL ABAT LYPLA2 CIMIP4 PFKFB4 ARSG UBASH3B MAPT PLCH2 PRDM1 ADAM8 PAK1 NCOA2 BPIFA1 SLC7A11 CNNM4 METRNL C6orf132 GLDN DPM2 CMIP SLA2 WDR25 LRRC8D PRR15 MXD4 IFI16 SLC43A1 HLA-E TRA2B GRID1 FLOT1 ATG7 TM4SF19 ESRP2 CES3 RUNX1 VPS37B
